Paper: PMC6683561
Source: Rummagene, which extracts columns of genes from supplementary tables. Genes are given as human symbols even where the study used another organism, and not in the table's order.

Column: 40364_2019_Article_168.nxml--PRDXs
Caption: with different chemotherapies, including adjuvant chemotherapy, neoadjuvant chemotherapy and non-chemotherapy. As shown in Table **3**  Association between prognostic value of PRDXs mRNA expression and various chemotherapies in BrCaOSPRDX1Adjuvant chemotherapyNeoadjuvant chemotherapyNon-chemotherapyPRDX2PRDX3PRDX4PRDX5PRDX6
Genes (6): PRDX1 PRDX5 PRDX2 PRDX4 PRDX3 PRDX6

Column: 40364_2019_Article_168.nxml--Subclasses; 40364_2019_Article_168.nxml--Chemotherapies
Genes (7): PRDX5 PRDX2 MID1 PRDX3 PRDX4 PRDX6 PRDX1
